Paper: PMC9810596
Gene lists read by software from the paper's tables and supplementary files (Rummagene). Names were converted to human gene symbols, whatever the organism studied; row order is not kept.

Column: 41467_2022_35684_MOESM4_ESM.xlsx-Fig_1c-Fig_1c; 41467_2022_35684_MOESM4_ESM.xlsx-Suppl_Fig_2a-Suppl_Fig_2a
Genes (13): MT-ATP6 MT-ATP8 MT-CO1 MT-CO2 MT-CO3 MT-CYB MT-ND1 MT-ND2 MT-ND3 MT-ND4 MT-ND4L MT-ND5 MT-ND6

Column: 41467_2022_35684_MOESM4_ESM.xlsx-Fig_1e-Fig_1e
Genes (12): MT-ATP6 MT-ATP8 MT-CO1 MT-CO2 MT-CO3 MT-ND1 MT-ND2 MT-ND3 MT-ND4 MT-ND4L MT-ND5 MT-ND6

Column: 41467_2022_35684_MOESM4_ESM.xlsx-Fig_2b-Fig_2b
Genes (9): MT-CO1 MT-CO2 MT-CO3 MT-ND1 MT-ND2 MT-ND3 MT-ND4 MT-ND5 MT-ND6

Column: 41467_2022_35684_MOESM4_ESM.xlsx-Fig_2d-Fig_2d; 41467_2022_35684_MOESM4_ESM.xlsx-Suppl_Fig_3a-Suppl_Fig_3a
Genes (5): MT-CO1 MT-CO2 MT-ND1 MT-ND2 MT-ND5

Column: 41467_2022_35684_MOESM4_ESM.xlsx-Fig_2f-Fig_2f
Genes (6): MT-ATP6 MT-CO1 MT-CYB MT-ND1 MT-ND2 MT-ND5

Column: 41467_2022_35684_MOESM4_ESM.xlsx-Suppl_Fig_2b-Unnamed_12
Genes (12): ATM CAT DOCK11 FBN2 GAA MPG MT-ATP8 SERPINA1 SFXN1 TAT TBX1 TSHZ1

Column: 41467_2022_35684_MOESM4_ESM.xlsx-Suppl_Fig_2b-Unnamed_24
Genes (13): ATM CAT GAA GGCT GGT1 GLYAT GUCY2C ITGA2B MT-CO3 PCYT1A SFXN1 TAT TBX1

Column: 41467_2022_35684_MOESM4_ESM.xlsx-Suppl_Fig_2b-Unnamed_54
Genes (16): ATM CAT GAA GCA GCG GGCT GGT1 GLS GUCY2C ITGA2B MT-ND4L PCYT1A SFXN1 TAT TGM2 TSHZ1

Column: 41467_2022_35684_MOESM4_ESM.xlsx-Suppl_Fig_4c-Unnamed_7
Genes (12): MT-ATP6 MT-ATP8 MT-CO1 MT-CO2 MT-CYB MT-ND1 MT-ND2 MT-ND3 MT-ND4L MT-ND5 MT-ND6 MTRFR

Column: 41467_2022_35684_MOESM4_ESM.xlsx-Suppl_Fig_4d-Unnamed_7
Genes (12): MT-ATP6 MT-ATP8 MT-CO1 MT-CO2 MT-CYB MT-ND1 MT-ND2 MT-ND3 MT-ND4L MT-ND5 MT-ND6 MTRES1
